Paper: PMC2772278
Source: Rummagene, which extracts columns of genes from supplementary tables. Genes are given as human symbols even where the study used another organism, and not in the table's order.

Column: IJPS-42-68.nxml--Gene_symbol
Caption: that regulate transcription factors, growth factors, cell signalling and detoxification metabolisms are represented in **Table 1**  Studies using candidate genes involved in different pathwaysMSX1MSX2TBX22IRF6TBX10DLX2DLX3SATB2RYKTFAP2ATGFαTGFβ1TGFβ3SKIFGFR1TP63PVRL1PVRL2PVRPTCHGABRB3ARNT2ROR2MTHFRMTHFD1MTRMTRRRFC1FOLR1BHMTBHMT2CYP1A1NAT1NAT2GSTM1GSTT1GSTP1RARAEPHX1
Genes (36): ARNT2, BHMT, BHMT2, CYP1A1, DLX2, DLX3, EPHX1, FGFR1, FOLR1, GABRB3, GSTM1, GSTP1, GSTT1, IRF6, MSX1, MSX2, MTHFD1, MTHFR, MTR, MTRR, NAT1, NAT2, NECTIN1, NECTIN2, PTCH1, PVR, RARA, RFC1, ROR2, RYK, SATB2, SKI, TBX10, TBX22, TFAP2A, TP63
